Paper: PMC3675210
Source: Rummagene, which extracts columns of genes from supplementary tables. Genes are given as human symbols even where the study used another organism, and not in the table's order.

Column: pone.0065207.s002.xlsx-1450_protein_with_symbol-Gene_symbol
Caption: listed in Table 1. All the betweennesses for these 1,450 proteins were given in **Additional File S2**  All the betweennesses for the 1450 proteins involved in interaction with HIV encoded proteins. (XLSX)  Click here for additional data file
Genes (1363): MAPK15 MMP2 MAPK4 PARP1 TUBA1C PIK3C2A PPP2R5D APOBEC3B CLDN1 NPM1 C4B EIF4E RAB11A TPM1 TPST1 PLA2G1B FKBP1A GPR15 MKI67 MGAT2 FOS P4HB IRF1 PPP3CA LMAN1 HLA-G CD3E VDR CTSD GRN PSME4 PDCD6IP PTPA WEE1 MANBA PIK3C3 ITGAX MAPK11 CD8B LAMB3 SNRPD3 SLC22A1 CD74 YBX1 KCNMB4 VAV2 NMT2 CHRNB2 SPTBN5 HSPE1 AMD1 ALG13 NDRG1 RPA1 PSMA4 UGT8 PLAU KLF9 CAMK2B ARHGEF1 SNRPA CSNK2A1 TUBB2B PTPRO PAFAH1B1 SLC22A2 PCNT CETN2 CXCL1 PRKAR2A NUP54 NFATC3 TGM5 NOS1 GTF2B NR4A1 TUBG1 CFL1 MRC1 UBA1 GATA2 SSB LRSAM1 PPP2R2A MAN2B2 ST3GAL2 CD27 MAP1A VPS37B KCNMB2 NEU2 TNNC1 BIRC3 HSPA9 NELFCD G6PD PRKCD GPX5 ERCC3 TIMP2 GLT6D1 PAPOLB RAD23A SIRT1 TFRC SP4 TARBP2 SF3B2 SMPD3 TIMP1 HPSE PPP2R1B FCAR TRIM21 PPP3R2 NFKB2 ELMO1 CCR3 GLRX2 HEXIM1 LMNB1 PDE3B TAP1 NOX4 TNFRSF10B IRF3 RFC2 IGF1R FPR2 TCF3 APOBEC3A XRCC6 B2M PTBP1 CTLA4 SELP PDE4D MAPK3 H3C11 B3GALNT1 ISG15 RNGTT ARF6 ARC CCNT1 AP1G2 MAP3K5 APOH HLA-E DICER1 CYC1 TAF5 IFNB1 HLA-DRB1 COLGALT1 SUMO1 PCSK7 PRKCE IL19 CSF1R MSN IL7R TNFSF14 LAMC2 RAC2 ADORA2A IL1B FCAMR CD80 ACTA2 CD79B EZR CEL CD69 PSMC2 DEFA1 H2AC25 TUBG2 IL4 CREM ISG20 ACTC1 MAN2C1 PTGES3 TNFSF13B MAPK1 PACS1 POLB H3-3B SMAD6 EGR3 H2AC7 H4C8 PIK3C2B IL20 CDH1 MOGS TAF9 PPP2R1A CDK9 APOBEC3D HLA-DQA2 H2AC6 PPP2R3A NFKB1 ST3GAL1 CD83 IKBKE POLR2E ADCY3 METTL1 TFAP4 GULP1 SRSF1 GTF2H4 AP1G1 NUP153 TJP2 RHOA PSMB3 PLA2G3 SLC35A3 IL2RA TNFSF10 ERAS SNRPB2 COL4A5 NFIC PDE4B HLA-DQA1 KRR1 AP1S2 TUBA1B CCL22 SERPINA1 PLA2G10 SMAD3 HGF SDHB MYH11 VEGFA PAEP PRKCH MAPK8 SMAD2 PTPN23 PTPN11 ATF3 PTBP2 PSMC3 KPNA6 FASLG SP1 PRKDC HSPA2 IL12B NOX3 KAT8 TBP H2BC17 LDHA IL13 HLA-DMA RAD17 CDC20 RABAC1 KIF4A TNNC2 SSBP1 POLR2A SP110 ATM PAK2 B3GALT2 PRKAR1B POLR2G MYH10 AKT3 MT1F SP140 TP73 LMNB2 PTGS1 RBX1 PPP1R8 AP1S1 FLT1 ITGA5 BMP2 RFC4 PIK3C2G PTGS2 IFNA16 OGG1 PLCD4 CDK2 CANX PLA2G7 TGFB2 C1QC FN1 B4GALT3 PSMD4 TAF4 MAP2K2 SNW1 E2F4 KPNB1 TUBA4A UBP1 BCL2L1 CYP51A1 TAF13 PSMC3IP SPTBN4 HSPA4 KPNA2 NUCLEOLIN PPP1CC ITGB4 IFNW1 HDGFL2 GTF3C3 SNRPD2 KPNA5 PSMA6 H4C12 POMC TJP1 AP2A1 H2AC17 H2AZ2 GSN CDK4 HNRNPA1 SLC7A5 EDF1 CPT1B APP TAF15 ADCY9 CSF2 GBA1 CFL2 PPARG MAN1A1 SGTA RPL5 ATF2 APLNR SDC4 SLC1A2 UBE2I TRIM6 GPX7 YWHAB HCK TAF7 HSPA1A ARHGEF7 GRIN2C MAP1LC3B GTF2E2 KPNA1 NFKBIB TUBA8 NR3C1 CCL1 PRKCI VAV3 PSMC4 KAT7 RELB CD33 CD8A BIRC5 COL3A1 CASP9 PLAUR EEF1A1 RAC1 SERPINB2 UBE2D1 CSNK2A2 APOBEC3C STAT6 POLR2F PRKCG SUPT4H1 AP2A2 PSMD5 TRAF5 HIVEP1 KAT6A LMNA PTMA RPA4 GTF3C2 CLDN7 PPIB PSMB7 FURIN BMPR2 HINT1 BIRC2 HLA-DPB1 PDIA4 MT2A CASP3 TCERG1 SNRPD1 CHST6 PSMA7 YWHAQ DMBT1 DEFA4 ACTA1 SPTBN2 DNAJB2 GLT8D1 H3C15 BANF1 MYC MAN2B1 H2AJ CAMK2A GATA3 TGM7 SKP2 FCGR2A NUP85 TERT IL1RN CASP8 HRAS TRADD HLA-F IFNG HLA-DRB3 KAT2A NELFE SHC1 GSK3B LDHC PSMB8 LAMB4 OAS3 MAP3K11 GAS1 PLA2G2E PDE1B NCF1 TPST2 ANXA2 NUP214 C9 TNF CASP6 TUBA3D PPP2R5A POLR2I HSPA14 SP3 PDCD11 UBE2L3 FCGRT HLA-C MANEA GTF3C1 CCR7 PDE11A NMT1 NNAT MMP9 DES CD82 RPA2 TRAF1 FETUB LTA KDR AKT1 GTF2E1 GTF2F1 CFP MAPK10 MACROH2A2 C1QA CHST1 RAD18 PSMC6 PSMD11 H2AC11 SLC6A3 TP53 SST PPP2R2B BSG NEDD4 GH1 NFATC1 HLA-DOA PRKAR2B FGF1 MAP2K7 IL15 ACOT8 SRF DFFB CDK5 IL6 PIK3R2 PRKCQ KAT6B PTEN TH ELOC GFAP NUTF2 PCNA CCL21 TUBB6 PLCZ1 PSMD2 NOTCH2 TGM4 ITGAM ALPI PPP2R5E PPP2R2C RAD51 CHST10 RASGRF1 ICAM1 CAPN1 PSMB9 GTF3C5 H4C2 VTN HSPA1B CSNK2B EIF2S3 POLR3K TAF11 KAT2B MT1E LAMA3 CHEK2 SRSF5 H2AC19 ELOB FGF2 HDGFL3 SERPINE1 NLRP1 LAMA4 H4C9 FCGR2B CHMP3 PSMD10 BRCA1 PTK2 IFNGR2 SRP9 STAU2 NOS3 H3C6 STAT3 FYN SART3 ACTB DDX3X TGM6 H3C14 YWHAG FPR1 GADD45A ILF3 FBP1 TNPO1 TUBB8 H2BC1 EPO PSIP1 MT1A AP2S1 CCND3 H2BC21 IFIT3 TGFA COLGALT2 LDHD CXCL10 ELANE PURA RFC5 CD58 NGF PAPOLG CD1D B4GALT6 H2AC12 PPP2R5B CLCA2 TUBB IL6R CSK ITGB5 H3-4 GRIN3A SCGB2A2 AKT2 CPSF3 GRIN3B CD28 ADARB2 FCGR3B EIF2S1 SDC2 H4C3 ITGAL BCL11B PSMD7 H4C11 ACE RPA3 PIK3R1 MDM2 PPP2CB HDAC1 MAN2A2 H2AC18 SLPI CCNB2 CALM1 CDC42 PLA2G4C NAP1L4 TNFRSF1B TAF6 NOS2 CHMP4A PAPOLA MAPK14 IL7 KIF2C ALB KAT5 CCR4 AP1B1 COPS6 TPM2 NR2F1 B3GALT4 ALPL HMGA1 PDIA3 ENDOG PTPRC IPO5 ORM2 SELL KHDRBS1 POLR2K RFC1 KCNN2 TRIM32 MAPK6 HLA-DRA ST3GAL4 ADCY5 ATF1 B4GALT4 CD151 E2F1 NF2 CHRNB1 MT1H LRP1 ACTG1 CD86 CREB1 CR2 HAT1 DOCK2 PRKCZ THRA PLS1 ARHGEF6 CREBBP MMP7 CPT2 LGALS1 PLA2G4F HSPA12B PLCG1 F2 ABCE1 CIITA CXCR3 PLA2G2D HFE PIK3CG PRKACB RELA SLC3A2 HDAC6 POLR3E PLCE1 ABCA1 C3 CD22 SREBF2 LAMA2 GYPA CCNE1 SOCS1 GTF2A1 MYH7 LAMP1 CPT1A BTAF1 PXN AP3M2 CCNA2 PLA2G4A CD180 SFRP1 ITGAV PSME2 FBP2 CLCA4 SDCBP H2BC26 H4C13 SUB1 CCNA1 DNAJB1 TWF1 CCT4 DDX1 AP2B1 CX3CR1 H2AC4 EDN1 FLNB FBXW11 UBB BBC3 CFH GTF2H2 ADCY8 OAS2 JAK1 ITPR2 POLR3C CALM3 CD4 SAT1 HLA-DRB4 PHKB MNAT1 H2BC9 ZEB1 VIPR1 GBA2 LIF PARP4 RAF1 PSME1 B4GALT1 CHST7 MAPK12 TLN1 NUP42 CALR ITGB3 SERPING1 H4C7 TUBB4A ABCB5 RPS6KB1 HARS2 SMAD7 CD207 TNFRSF10D PSMB4 CD247 LDLR COPB1 IFI16 YWHAE POLR3H SMUG1 RBL2 TRIM5 CXCL9 TNIP1 REL YWHAH CHST5 SMARCA2 MADD CBX5 FUT8 BDNF CBL TRAF4 APOA1 JUN H4C5 PSMB5 CALM2 MMP3 POLR3B GTF2A2 ID1 TAF8 H3C10 HEXIM2 POLR3D RANBP1 PTPRA PSMA3 H2AC20 EIF2S2 GTF3C4 PDE8A SOD3 SRSF7 XCL1 TUBB3 TNFRSF10A MKNK2 GRB2 PCSK1 H3C1 AIFM1 MTOR H3C12 ZAP70 PDIA6 YWHAZ MYH6 HSPA5 FCGR1A PSMD6 SNRPA1 ARF1 ACTN4 H4C4 CLTC MBL2 LAMC1 HSP90AA1 PSMB2 HLA-DQB1 RHOB PLS3 MAP1LC3C CCL11 SFTPD HSPG2 H2BC12 HLA-DPA1 SLC5A1 CPT1C GTF2H1 GANC PPP2R5C GRINA PSMA5 PDE4A TOP1 IRF7 PIK3CD PLA2G6 JAK3 HSPA8 EGF CAPN3 TUBA3C PSMD3 B3GALT5 BAX LDHB PSMB1 ARHGDIA TUBB4B H4C1 FCGR3A AICDA HTATSF1 H2AX BCL2A1 PTPRB APLN PSMD8 APOBEC3F HLA-DOB PDE7A H2BC3 MT4 ADAR PDE3A AP3D1 PTK2B COL1A2 H2BC11 SDC1 HSPD1 TGM1 RNF216 TCEA2 GRIN2D IL12A TAF2 RHOG DDIT3 TBX21 MAN1B1 VPS28 TFCP2 AP2M1 IFI44 CTNNB1 PRKAR1A GLI2 AP1M2 PPIA CYP27B1 CAMK1 H3C13 KPNA4 H3C4 TAF12 APAF1 KCNMB3 AGFG2 C1QBP GSS TARBP1 ACTN1 MAN2A1 KIF22 AP1S3 HNRNPK EEF1D SDC3 WARS1 PPP3R1 TUBB1 ZBTB7A CDC6 PDE1C ELL CLEC4M NCOA1 HLA-DRB5 PSMF1 POLR3G EP300 NELFB TRIM22 PLA2G12B IL1R1 OPRM1 GRM1 PIK3CA CXCL8 WT1 ATF4 MGAT4A RPL3 EED PRKAG2 MED21 DFFA EIF2AK2 SPTBN1 IL4R CHMP4C UNG CD40LG PLCG2 H2AC21 BMP1 PTCRA POLR2C INPP5E SLC25A4 CCNB3 ORM1 DEFA3 PRKD1 ITPR3 BID RDX SLC7A4 CD55 CCR1 CDC25C PSMB6 B3GALT1 CYCS NOX1 PSME3 PDIA5 IL2RB H2AZ1 PLCD3 PIP SOD2 ALOX5 GNAI1 PLCB2 CD2 FLNC POLR2B VCL SYNPO CCL2 DPT A2M NELFA MYH13 STAT5B ADCY4 MRC2 MGAT4C POLR2J H4C14 IPO7 TCF7L2 MGAT5B TUBA1A TCEA3 PAWR ATR EEF2 BAD NCOA2 ADCY2 H2AB3 CCL3 CD40 ABCC1 PCSK5 CCR8 STAT1 EGR1 PLCB3 CHST4 OCLN H2AC8 MAP1LC3A HLTF CDK7 H2AB2 SCGB2A1 UBC GAA HGS PPP3CB THBS1 ADA MAPK7 NFKBIA CLCA1 PML CCL5 C5 CD14 CDKN1B PPP1CA OAS1 PHKA2 GRIN1 CDKN1A MAPK13 CCNT2 PLA2G5 TLR4 TSG101 LAMA1 MT1G MTDH BTRC CXCR6 LGALS3 TNFRSF1A CYBB SNRPB MAN1C1 EIF4G1 ITCH CTNNA1 MAN1A2 ST3GAL3 EGFR PLEC PRKACA IGFBP4 GNAO1 PRKD3 AIMP1 ACTG2 PDIA2 H2AC16 H4C15 ZMYND8 GRIN2A NFATC4 RFC3 ENO1 H3C2 CD209 C5AR1 SHC3 CEBPB WASL MARCO PLA2G2A NFATC2 PSMC5 CETN1 PAK1 MT3 SRC NUP98 CD1A CD3D KPNA3 HSPA6 CCR5 APOE CDK8 COL4A2 SMAD4 RB1 TNFSF11 MT1M SMPD1 EMD STAU1 AP1M1 NRAS SELE IRF2 CETN3 ERCC2 CCND1 MAX LTF IFNA7 PLA2G4D H4C6 KCNMA1 APOBEC3G EIF5A MDFIC H2AC1 HMOX2 H4C16 SPTAN1 HMGCR KCNN4 PIK3CB PLIN3 MGAT4B TAF1 CD38 ATP6V1H GANAB JMJD7-PLA2G4B PDE4C TAF10 ABCB4 POLR2D FLNA H2AC14 TAC1 EGR2 DHX9 CDK5R1 GTF2F2 PRKACG POLR3A H2BC15 SF3B4 SPTA1 PPM1F DSTN IL1A ADCY7 COL4A4 CCL4 PSMD13 SMPD2 IFNA2 IL2 PSMA2 CHMP4B DEFA1B TGM3 IFNAR1 DPP4 PRF1 H2BC14 HLA-A TUBB2A TXN NCOA3 MMP1 VCAM1 PRSS1 ESR1 GEMIN2 CREB3 EEF1A2 CMKLR1 MME OPRK1 LAMC3 ADCY6 CCNH CD81 MT1B TGM2 ITGA3 PSMD12 POLE NCKAP1 H3-3A COL4A3 COL1A1 PRKAG1 CD63 SOD1 ITPA CAV1 B4GALT2 H2BC5 ITGA6 SPN MYH9 CCL20 GZMA CHST3 PLA2G12A PPP1CB GLRX5 POLR3F IFI27 PLCH1 PTGES NUP62 PSMD1 ABCB1 KCNN3 CXCR4 PSMC1 PPP2CA POLR2L PLCB1 DR1 PDE1A PPBP CAT IL10 PRRX1 CCNB1 HLA-DMB CTDP1 CCR6 CHUK COL4A1 H2AC15 CTSE ALPP GPI ELOA TARDBP FOXO3 VIP PRKCB CXCL12 AP3M1 THY1 KCNK3 VDAC1 PABPC1 ITGB2 KRAS STAT5A CCL7 CHST8 CDC37 MAP2K1 HTATIP2 MX1 GABRP PLA2G2F FAS PCK1 SEMA4D IL3 LAMB2 SPTB CX3CL1 IFNA1 PSMB10 VAV1 ADCY1 FCER2 EIF5B GATA1 PLCB4 PPP3CC SMARCB1 YY1 UBD ELK1 MAP2 PDE2A CHRNA1 FEN1 KIT TLN2 ITGA4 CNP PLCH2 BCAR1 CLDN5 IGF1 CD59 BCL6 LCP1 ADARB1 BCL2 CCR2 VIM KARS1 IL16 CHST2 CD9 MYH14 CASP1 LAMA5 MT1X PHKA1 LAMB1 ESR2 POLR2H LCK TGFB1 SMARCA4 C1QB HLA-B CAPN2 NEU1 GRIN2B NEU3

Column: pone.0065207.s004.xlsx-num_for_each_26gene_in_280-Gene_symbol
Caption: to each of the 26 proteins were ranked according to their interaction score (see **Additional File S4**)  The interacting chemicals for each of the 26 core proteins in 280 chemicals. (XLSX)  Click here for additional data file
Genes (26): CCR5 SP1 TP53 EGFR STAT3 RAC1 GRB2 MAPK8 UBC CD4 PTK2 IL2 CTNNB1 JAK1 NFKB1 RELA STAT1 AKT1 EP300 IFNG SRC PXN ITGA4 SHC1 JUN BCL2
